Paper: PMC8904860
Gene lists read by software from the paper's tables and supplementary files (Rummagene). Names were converted to human gene symbols, whatever the organism studied; row order is not kept.

Column: 41392_2022_908_MOESM1_ESM.docx-4-Gene
Caption: and gene expression pattern similarity in comparison with their parental tumors (Supplementary Results, Fig. **S1**)  Supplementary Materials
Genes (19): ANK3, ANKH, ATF3, CBX2, CDK1, ERBB2, GAPDH, GDF11, HEPHL1, KLF9, MAPK15, MAPK8IP1, PARP3, PBX1, PODXL2, PTPN18, SCARA3, SIX2, SLC6A3
